Paper: PMC9863229
Source: Rummagene, which extracts columns of genes from supplementary tables. Genes are given as human symbols even where the study used another organism, and not in the table's order.

Column: ijms-24-01390.nxml--Antigen
Caption: Briefly, fluorochrome-conjugated monoclonal antibodies (**Table 2**)  Fluorochrome-conjugated monoclonal antibodies used in the studyCD112CD155CD3CD4CD8CD56CD226Galectin-3LAG-3TIGIT
Genes (7): CD226, PVR, CD4, NECTIN2, NCAM1, TIGIT, CD8A
